Paper: PMC12976310
Gene lists read by software from the paper's tables and supplementary files (Rummagene). Names were converted to human gene symbols, whatever the organism studied; row order is not kept.

Column: 41467_2026_70012_MOESM9_ESM.xlsx-Fig_S5-Cell_Number
Genes (12): AIM2, CASP1, CASP3, CASP8, GSDMD, MEFV, MLKL, NLRP12, NLRP3, RIPK1, RIPK3, ZBP1
